Paper: PMC4434585 (part 4 of 5)
Source: Rummagene, which extracts columns of genes from supplementary tables. Genes are given as human symbols even where the study used another organism, and not in the table's order.

Column: NIHMS62644-supplement-Supp_Tables.xlsx-Supplementary_Table_16-Unnamed_6
Caption: within the pancreas, and genomic regions enriched in the enhancer mark H3K4me1 (Fig. 1a, **Supplementary Tables 1,2**)
Genes (1607): AADAC, AAK1, AARSD1, AASDH, AASDHPPT, ABCA1, ABCA4, ABCC3, ABCC5, ABCD3, ABHD13, ABHD2, ABHD4, ABL1, ABLIM1, ABLIM2, ACAD9, ACADS, ACKR3, ACP6, ACSL1, ACSL6, ACSM6, ACTL7B, ACTN1, ACTR3, ACTR3B, ACTRT3, ACVR1, ACVR1B, ADAM12, ADAM7, ADAMTS15, ADAMTS20, ADAMTS9, ADAMTSL1, ADAMTSL4, ADARB1, ADARB2, ADCY10, ADD1, ADD3, ADGRA3, ADGRF1, ADGRG6, ADIPOR2, ADORA2B, ADRB2, ADSS2, ADTRP, AEBP2, AFAP1, AGAP4, AGPS, AGTR1, AHCTF1, AIFM2, AKAP13, AKAP7, AKAP9, AKR1D1, AKT3, ALAD, ALAS2, ALB, ALDH18A1, ALDH1A1, ALDH1B1, ALDH7A1, ALDH8A1, ALG14, ALKAL1, ALOX5AP, AMACR, AMOTL2, ANAPC13, ANAPC15, ANK2, ANKH, ANKRD1, ANKRD11, ANKRD30A, ANKRD44, ANKRD46, ANO1, ANO6, ANXA13, ANXA3, ANXA4, ANXA5, ANXA8L1, AOPEP, AP1M1, AP1S2, APLP2, APOBEC2, APOL1, APOL5, APOO, APP, AQP9, ARFGAP3, ARFGEF1, ARFGEF2, ARHGAP21, ARHGAP22, ARHGAP24, ARHGAP26, ARHGAP28, ARHGAP29, ARHGAP32, ARHGAP6, ARHGEF28, ARHGEF3, ARID1B, ARID5B, ARMC2, ARMC3, ARNT2, ARSB, ARSJ, ARX, ASAP1, ASAP2, ASB15, ASB7, ASCC1, ASCC2, ASCC3, ASTN2, ATF7IP2, ATG7, ATL2, ATP10A, ATP11A, ATP23, ATP5MJ, ATP6V1D, ATP6V1E1, ATP6V1H, ATP8A2, ATP9A, ATRN, ATXN10, ATXN7, B3GAT2, B3GLCT, B4GALNT3, B4GALT5, BABAM2, BACE1, BACH1, BAMBI, BARX2, BBC3, BBOX1, BCAS1, BCAS3, BCL10, BCL2, BCL2L1, BCL2L14, BCR, BFSP1, BGN, BICC1, BICRA, BIRC2, BKGD, BLID, BLK, BLMH, BMP2, BMP5, BMPR1B, BNC1, BNC2, BRD7, BTBD9, BTG1, C11orf58, C1D, C1GALT1, C1orf159, C2orf69, C6, C8orf34, C8orf76, CA10, CACHD1, CACNA1C, CACNB4, CALCA, CALCOCO2, CALD1, CALM1, CALM2, CAMK1D, CAMKK2, CAPG, CAPN12, CAPN7, CAPN8, CAPZA3, CARD10, CARD18, CARMIL1, CAST, CAVIN2, CAVIN3, CBLB, CBR1, CCDC3, CCDC51, CCDC70, CCDC88C, CCL16, CCN1, CCND2, CCNG2, CCNI, CCNK, CCNY, CCR6, CD180, CD2, CD200, CD36, CD3D, CD47, CD58, CD83, CD93, CDC40, CDC42EP3, CDC42SE2, CDC50A, CDC5L, CDH1, CDH2, CDH20, CDH23, CDK12, CDK14, CDK15, CDKAL1, CDKL1, CDNF, CDO1, CEACAM1, CELSR1, CEMIP2, CEP112, CEP135, CEP164, CEP290, CEP78, CETN3, CFAP20, CGNL1, CHD9, CHDH, CHIC2, CHMP4B, CHRDL1, CHRFAM7A, CHRM3, CHRNA9, CHST3, CHST9, CIB4, CIP2A, CITED4, CKAP4, CLCN4, CLDN1, CLDN12, CLDN22, CLDN23, CLDN3, CLDND2, CLEC2L, CLEC3B, CLHC1, CLIC5, CLIC6, CLIP1, CMIP, CMSS1, CMTM8, CMTR2, CNKSR2, CNKSR3, CNNM2, CNNM3, CNOT2, CNST, CNTN4, CNTNAP4, COG2, COG3, COL1A1, COL4A1, COL9A1, COLGALT2, COMMD10, COMMD7, COMMD8, COPRS, COPZ2, COQ6, CORO2B, COX4I2, CPA5, CPEB4, CPED1, CPM, CPN1, CPN2, CRADD, CREB5, CRIM1, CRISPLD1, CRTAC1, CRYAA, CRYBA4, CRYZ, CSDC2, CSF1, CSGALNACT1, CSNK1G3, CSRP1, CST4, CTAGE1, CTBP2, CTDSPL, CTIF, CTNND1, CTNND2, CTSC, CUX1, CWC15, CWC22, CWC27, CXXC4, CXXC5, CYB561, CYB5R2, CYP26A1, CYTH1, DAB1, DACT1, DACT2, DAGLB, DAOA, DAPK1, DBX1, DCBLD1, DCLK3, DCTN6, DDAH1, DDX6, DEFB1, DEPDC1, DEPDC1B, DEPTOR, DERL1, DGKB, DHCR24, DHRS3, DHX15, DIO2, DIPK2B, DIRAS2, DIRAS3, DKK3, DLC1, DLD, DLGAP1, DLGAP2, DLL1, DNAH17, DNAJC10, DNAJC15, DNAJC25, DNASE1L3, DNM3, DOCK1, DOCK4, DOK4, DPF1, DPPA4, DPT, DPYD, DRC11, DRC7, DROSHA, DSG1, DSG4, DSP, DST, DTD1, DTL, DTNA, DTNBP1, DUSP5, DYM, DYNC2H1, DYNC2I2, DYNLRB2, DYNLT1, DYNLT3, DZIP1, E2F6, EBF1, EBF2, ECE1, ECI2, ECRG4, EDARADD, EDEM3, EDN1, EDNRA, EEA1, EEPD1, EFCAB14, EFCAB5, EFEMP1, EFNB1, EFNB2, EGFL7, EGLN3, EHBP1, EHD4, EHF, EIF1, EIF1B, EIF2S3, EIF4EBP1, ELAPOR1, ELF1, ELF2, ELFN1, ELL, ELL2, ELMO1, ELOVL2, ELOVL4, ELOVL5, EMC8, ENAH, ENC1, ENOX1, ENPP7, ENTPD4, EPCAM, EPHX2, EPRS1, EPYC, EQTN, ERAP1, ERC1, ERC2, ERI1, ERMARD, ERN1, ERRFI1, ESD, ESR1, ETAA1, ETFBKMT, ETNK2, ETV1, ETV6, EXOC4, EXOC6B, EXOSC7, EYA4, F3, FAAP24, FABP6, FAIM, FAM110B, FAM13A, FAM171A1, FAM20C, FAM3B, FAM9C, FANCC, FAT1, FAT3, FBF1, FBLN1, FBLN5, FBXL14, FBXO21, FBXW7, FCAMR, FCRL5, FER, FER1L6, FEZ1, FEZ2, FGD2, FGF20, FGF5, FGF9, FGFR2, FGGY, FIG4, FIGN, FILIP1L, FITM2, FKBP11, FLNB, FMNL2, FNIP2, FOXA1, FOXA2, FOXA3, FOXD2, FOXG1, FOXJ1, FOXK1, FOXN2, FOXN3, FOXO3, FOXP2, FRAS1, FRAT1, FREM2, FRG2C, FRMD4A, FRMPD4, FRS2, FURIN, FUT9, FZD2, FZD4, GABRB2, GABRG3, GABRP, GADL1, GALNT10, GALNT4, GALNTL6, GAP43, GAS1, GATA4, GATA6, GBF1, GBX1, GCFC2, GCH1, GCNT1, GDF1, GDF6, GFRA4, GGH, GGT1, GHSR, GJA10, GJD3, GJD4, GK, GLI3, GLIS1, GLIS3, GLUL, GMPR, GNG12, GNG7, GOLIM4, GPBP1, GPC3, GPC4, GPC6, GPD2, GPR142, GPR176, GPR55, GPRC5C, GRAMD4, GREM2, GRHL2, GRIA2, GRIA4, GRIK1, GRIN2B, GRIP2, GRK5, GRM1, GRM3, GRM4, GSTK1, GSX1, GTF2E1, GUCY1A1, GUCY1A2, GULP1, GYPA, H1-8, H2BC13, H2BC14, HACD3, HAO2, HAPLN1, HAVCR1, HCCS, HDAC2, HEBP2, HECTD2, HECW1, HEG1, HELT, HELZ, HGF, HHEX, HHIPL2, HHLA2, HIBADH, HIKESHI, HIVEP1, HLX, HMBOX1, HMCN1, HMGCS2, HNF1B, HNF4A, HNMT, HOOK3, HOXA1, HOXA4, HOXA5, HOXB3, HOXC4, HPS3, HPSE2, HRH4, HS3ST3A1, HSBP1, HSD17B13, HSD17B7, HSF2BP, HTR1B, HTR5A, HYAL4, ICOS, IDO2, IER2, IER3, IFIT3, IFIT5, IFT54, IFT70A, IFT81, IGDCC3, IGF2, IGF2BP1, IGF2BP3, IGFL3, IGLL1, IKZF2, IL15, IL1RAP, IL1RAPL2, IL22RA1, IL2RG, IL31RA, IL6ST, ILK, INHBB, INIP, INO80D, INPP5A, INSM1, IQGAP1, IRF2, IRF2BP2, IRF2BPL, IRS2, IRX1, IRX3, ISX, ITGA10, ITGA3, ITPRID2, ITSN1, IYD, JADE1, JAZF1, JDP2, JMJD1C, JUN, KALRN, KANK1, KAT6B, KATNAL1, KCNA5, KCNAB1, KCNH7, KCNH8, KCNJ16, KCNK3, KCNK5, KCNMB1, KCNMB2, KCNQ1, KCNQ4, KCNS3, KCNV2, KCTD12, KCTD14, KCTD18, KCTD21, KCTD3, KDM6B, KIAA0513, KIAA1549L, KIF12, KIF21B, KIF26B, KIF2B, KIF6, KIRREL1, KLF12, KLF6, KLHL25, KLHL4, KLHL6, KLHL7, KPNA3, KRT18, KRT39, KRT8, KRTAP5-5, KRTDAP, KTN1, L3MBTL3, LAMA2, LAMA3, LAMA5, LAMB4, LAPTM4B, LARGE1, LARS1, LASP1, LCA5, LDLRAD2, LDLRAD3, LGALS2, LGR4, LGSN, LHFPL4, LHPP, LHX3, LHX8, LIFR, LIG3, LILRB3, LIMA1, LIN28A, LINGO2, LITAF, LLGL2, LMCD1, LMNTD1, LMX1A, LPIN1, LRATD2, LRIG3, LRRC32, LRRN1, LSAMP, LTBP1, LUZP4, LYPD6B, LYPLAL1, LYZL2, MACC1, MACF1, MACROH2A1, MAD2L1, MAF, MAGI1, MAGI2, MALSU1, MAML2, MAML3, MAOA, MAOB, MAP1LC3B2, MAP2K4, MAP2K5, MAP2K6, MAP3K1, MAP3K8, MAP4K3, MAP9, MAPK1, MAPK10, MAPK14, MAPKAP1, MARCHF1, MARCO, MAST4, MAX, MBNL2, MBTPS2, MCFD2, MCMBP, MCMDC2, MCTP1, MCU, MDFIC, MDGA2, ME3, MECOM, MED13L, MED30, MEIS1, MEIS2, MEOX1, MEOX2, MERTK, MESD, MET, MFSD6L, MGARP, MGAT5, MGAT5B, MGST2, MIB1, MICA, MICAL2, MID1IP1, MIER3, MINDY2, MINPP1, MLLT3, MMP2, MN1, MOCS1, MON2, MOSPD1, MOXD1, MPC2, MPDZ, MPPED2, MPST, MREG, MRM1, MRPL14, MRPL23, MRPS23, MRPS28, MRPS9, MRTFB, MSL3, MSRA, MTBP, MTERF1, MTMR7, MTPAP, MTPN, MTREX, MTX2, MUC6, MVB12B, MVK, MYCL, MYCN, MYH7B, MYH8, MYLIP, MYO10, MYO18A, MYO18B, MYOZ2, MYRIP, NAB1, NAV2, NCALD, NCK2, NCKAP5, NCOR2, NCR2, NDFIP2, NDUFB7, NDUFS5, NEBL, NEDD4, NEDD9, NEK10, NFASC, NFATC2, NFE2L3, NFIA, NFKBIZ, NFYC, NIBAN1, NISCH, NIT2, NKAIN2, NMNAT3, NMT2, NOAZFP, NOC3L, NOCT, NOL10, NOL4, NOM1, NOTCH1, NOX3, NPVF, NR2E1, NR2E3, NR2F1, NR3C1, NR4A3, NR6A1, NRCAM, NRDC, NRF1, NRIP1, NRP1, NRP2, NRSN1, NSA2, NSG1, NSUN7, NT5C1B, NT5C2, NT5DC3, NT5E, NTM, NTN1, NTNG2, NTPCR, NUAK1, NUBPL, NUDT3, NUP50, NXN, NXPE2, NXPH2, OASL, OGDH, OGFRL1, OLA1, OLIG3, OPA1, OPRM1, OR10G3, OR51F1, OR6C68, OR6S1, ORC4, OSBPL8, OSR1, OSTF1, OTOGL, OTUD7B, OVOL2, OXTR, P2RX3, P2RY1, P3H2, PABPC4L, PAFAH1B1, PALM, PAPOLA, PAPPA, PAPPA2, PAPSS1, PAQR8, PARD3, PARD3B, PARD6B, PARK7, PARN, PARP11, PARP8, PATJ, PATZ1, PAX1, PAX3, PAX6, PBOV1, PCCB, PCGF2, PCMT1, PCSK1, PCTP, PDE11A, PDE3B, PDE4DIP, PDE7B, PDGFB, PDGFC, PDIA4, PDK4, PDLIM5, PDSS2, PDX1, PEG10, PELI1, PELI2, PEMT, PEX2, PF4, PFN2, PGBD5, PGM1, PHACTR2, PHETA1, PHF21B, PHGDH, PHKB, PHLDA1, PICALM, PIEZO1, PIEZO2, PIK3AP1, PIK3C2A, PIK3C3, PIK3CB, PIK3R1, PIK3R6, PIP4P2, PITPNC1, PJA1, PKDCC, PKP2, PLAGL1, PLB1, PLCB1, PLCG2, PLCZ1, PLD1, PLEKHA7, PLEKHG1, PLEKHM3, PLK2, PLPPR4, PLSCR2, PLXNA1, PLXNA4, PNCK, POFUT2, POFUT3, POLK, POLR1A, POLR2B, POLR3A, POLR3B, PON1, POU2AF1, POU3F2, PPARD, PPCDC, PPFIBP2, PPHLN1, PPIP5K2, PPM1B, PPM1L, PPP1R14C, PPP1R17, PPP1R3A, PPP1R3B, PPP4R2, PRAG1, PRAM1, PRDM16, PRELID3B, PREPL, PREX1, PRKACB, PRKAG2, PRKAR1A, PRKCE, PRKCH, PRKCI, PRKCQ, PRL, PRLHR, PROM1, PROX1, PRR18, PRRG4, PRRX2, PRSS58, PRTFDC1, PRTG, PRUNE2, PSD3, PSKH2, PTAR1, PTF1A, PTGER4, PTGES3, PTH1R, PTK2, PTK7, PTPA, PTPN1, PTPN12, PTPN13, PTPN14, PTPRK, PTPRM, PTTG1, PTTG2, PXDC1, PXK, PXN, PYDC2, QRSL1, QTGAL, RAB10, RAB11FIP2, RAB12, RAB17, RAB23, RAB27B, RAB38, RAB3B, RAB4A, RAB8B, RABAC1, RAD51B, RALA, RALGAPA2, RALYL, RAP2B, RAPGEF1, RAPGEF5, RARB, RASA3, RASGEF1B, RASL11A, RASL11B, RASSF10, RAVER2, RBBP8, RBFOX2, RBM19, RBM24, RBM33, RBM43, RBM48, RBMS3, RBPJ, RBPJL, RBPMS, REG3A, RERE, RETNLB, RFC3, RFPL4B, RFX2, RFX3, RFX6, RFX7, RGMA, RGS21, RGS3, RGS6, RGS9, RHBDD3, RHOU, RIC8B, RIDA, RIMS1, RIOK1, RIPK4, RIT2, RLBP1, RMDN2, RNASE6, RND3, RNF144A, RNF144B, RNF217, RNF38, RNF43, RNLS, ROR2, RPA1, RPA3, RPGRIP1L, RPL11, RPL38, RPS24, RPS3A, RPS6KA3, RPUSD4, RREB1, RRM2, RSL24D1, RTKN2, RTP1, RTP4, RUSC2, RXFP2, S100A10, SACS, SAFB2, SAMD9, SATB1, SBF2, SCAF8, SCD5, SCFD2, SCIN, SCML4, SCN3B, SCN9A, SDC2, SDK1, SEBOX, SEC11C, SEC14L1, SEC23A, SEC61G, SEL1L, SEMA3A, SEMA3C, SEMA3D, SEPTIN10, SERAC1, SERINC5, SERPINA4, SERPINB11, SERPINB3, SERPINB6, SERPINF2, SERTAD2, SESTD1, SETBP1, SETD3, SFRP1, SFRP5, SFXN5, SGCD, SGMS1, SH3BGR, SH3BGRL2, SH3BP4, SH3RF1, SHB, SHPRH, SHROOM3, SIK2, SIL1, SIM1, SIM2, SKA2, SKAP1, SKIDA1, SKOR1, SLA, SLC12A8, SLC16A7, SLC17A2, SLC18A2, SLC19A3, SLC22A1, SLC22A15, SLC24A3, SLC25A15, SLC25A26, SLC26A3, SLC28A2, SLC2A2, SLC30A10, SLC30A8, SLC35B3, SLC35F5, SLC37A1, SLC38A1, SLC38A11, SLC38A4, SLC39A11, SLC39A8, SLC45A1, SLC45A4, SLC4A4, SLC7A11, SLC8A3, SLC9A9, SLC9C1, SLCO3A1, SLIT3, SLX4IP, SMAD6, SMAP2, SMARCA2, SMG6, SMIM14, SMOC2, SMPDL3A, SMPX, SMTN, SMYD2, SMYD4, SNAI2, SNAP25, SNCA, SNCAIP, SNRK, SNX10, SNX11, SNX18, SNX24, SNX29, SNX5, SNX9, SOBP, SORBS2, SORCS2, SORL1, SOX11, SOX2, SOX4, SPAG16, SPAG9, SPAM1, SPATA13, SPC25, SPINK5, SPOPL, SPP2, SPRING1, SPRY2, SPTB, SPTBN1, SPTSSB, SRBD1, SREBF1, SREK1, SRGAP1, SSBP2, SSR1, SSR3, ST13, ST6GALNAC1, ST8SIA2, STAG2, STAM, STAM2, STARD13, STAT4, STAU2, STC1, STK17B, STK24, STK38L, STOML3, STRBP, STT3B, STX11, STXBP5, STXBP6, SUCLA2, SUCLG1, SUCLG2, SULF2, SULT1C2, SULT1E1, SUMO1, SUSD6, SYK, SYNC, SYT1, SYTL3, TAC4, TACC1, TACR3, TAGLN2, TANC1, TBC1D14, TBC1D16, TBC1D23, TBC1D9, TBL1XR1, TBX4, TCEAL9, TCF12, TCF4, TCF7L1, TCF7L2, TCHP, TDRD5, TDRP, TEAD1, TENM4, TERF2IP, TES, TEX2, TFAM, TFB1M, TFPI, TGFB2, TGFB3, TGFBR1, TGM2, THADA, THBS2, THBS4, THSD7B, THUMPD3, TIGIT, TIMM21, TINAG, TIPARP, TJP2, TLCD4, TLE3, TLN2, TLR10, TLR3, TLR8, TM2D1, TM4SF1, TMBIM1, TMBIM4, TMC1, TMCC1, TMCC2, TMCO5A, TMEM14A, TMEM156, TMEM163, TMEM167A, TMEM17, TMEM170B, TMEM174, TMEM178A, TMEM184A, TMEM185B, TMEM37, TMEM38B, TMEM45B, TMEM51, TMEM59, TMEM64, TMEM65, TMEM74, TMEM9, TMIGD1, TMPO, TMSB10, TMX1, TNFAIP3, TNFRSF19, TNFSF11, TNIK, TNKS, TNKS2, TNS1, TNS3, TOM1L2, TOMM20, TOMM22, TOP2B, TOR4A, TOX3, TP53BP2, TP63, TPCN2, TPPP3, TRA, TRAF3IP2, TRAF6, TRAM2, TRIB1, TRIM2, TRIM24, TRIM27, TRIM3, TRIM67, TRIM71, TRIML1, TRPM3, TSHZ2, TSNARE1, TSPAN2, TSPYL5, TTC13, TTC23, TTC29, TTC32, TTC39C, TTC6, TTLL5, TTR, TUBD1, TWIST1, TXNL1, TYRO3, TYW5, UACA, UBASH3B, UBE2R2, UBR2, UCHL1, UCHL3, UCK2, UFM1, UGT2A3, UGT2B10, UGT2B15, UMPS, UNC13B, UNC13C, UNC5C, UNC5CL, UPF2, UQCC2, USP12, USP2, USP25, USP35, USP6NL, UST, UTP18, UTRN, VAPA, VASH1, VAV2, VCPKMT, VEZF1, VIT, VMP1, VPS13D, VPS41, VTA1, VTCN1, VTI1A, VWA2, VWA5B1, VWA8, VWC2L, WDFY1, WDR4, WEE1, WLS, WNT2, WRNIP1, WSCD1, WWC1, WWC2, WWP2, WWTR1, XIRP2, XKR9, XPR1, XXYLT1, YAP1, YIPF5, YPEL2, YPEL5, YTHDC2, YWHAG, YY1, ZBTB10, ZBTB16, ZBTB18, ZBTB20, ZBTB40, ZBTB5, ZC3H7B, ZCCHC10, ZCWPW2, ZDHHC14, ZDHHC17, ZFAND3, ZFAT, ZFHX3, ZFHX4, ZFP36L1, ZFP36L2, ZFP64, ZFPM1, ZFPM2, ZMAT4, ZMYND11, ZNF236, ZNF362, ZNF445, ZNF462, ZNF503, ZNF507, ZNF532, ZNF536, ZNF557, ZNF596, ZNF697, ZNF703, ZNF705D, ZNF764, ZNHIT6, ZNRF3, ZRANB1, ZSCAN25, ZUP1

Column: NIHMS62644-supplement-Supp_Tables.xlsx-Supplementary_Table_18-Unnamed_4
Caption: within the pancreas, and genomic regions enriched in the enhancer mark H3K4me1 (Fig. 1a, **Supplementary Tables 1,2**)
Genes (289): AASDHPPT, ABHD2, ACTBL2, ACTN4, ADAMTS16, AGTR1, AKAP13, ALDH7A1, AMELX, AMOT, ANXA3, AOAH, ARG1, ARHGAP29, ARHGEF16, ARID5B, ARL4C, ARMC2, ASAP2, ASB6, ASXL3, ATP1A1, AUTS2, BACH2, BCL10, BCL11B, BIRC3, BLID, BPNT2, BTG1, CALM1, CAMK2D, CAPN8, CAST, CAV3, CCND1, CD5L, CDC42EP3, CDK14, CDK6, CEP135, CHD9, CHST9, CITED2, CLDN16, CLDN20, CLEC3B, CMPK2, CMTM7, CNN3, COG2, COL28A1, CRIM1, CTAGE1, CTSO, CYP26B1, DAP, DBX1, DDI1, DDX52, DHRS3, DKK2, DMRT1, DNAJC15, DNASE1L3, DSG2, DSP, EDNRA, EDRF1, EFNA5, EFNB2, ELFN1, ERG28, ERI1, ERN1, ETAA1, EVPL, FAM241A, FANCC, FGFR2, FLRT2, FN1, FNDC3B, FOXA2, FOXP4, FREM2, FRMD1, FRY, FRZB, FUCA1, FZD5, FZD7, FZD8, GAS1, GMCL1, GRB14, GRHL2, GRPEL1, GSE1, HAAO, HES1, HEXB, HMGA2, HNMT, HOXC4, HPX, ID2, IFT70A, IGDCC4, IGF2, IGFBP7, IGFL1, IL17C, IL6ST, IPCEF1, IRS1, JAG1, JUN, KATNB1, KCNMB1, KCNQ4, KCTD21, KIAA1217, KLF3, KREMEN1, KRR1, KRT8, LAMB1, LCA5, LGR4, LMO7, LRATD2, LRIG1, LRIG3, LYPLAL1, MACF1, MAGI1, MALSU1, MAP1LC3B2, MAPK8, MCHR2, ME3, MECOM, MEIS2, MGAT5, MGST2, MID1IP1, MMADHC, MN1, MON1B, MRTFB, MTHFD1L, MTNR1B, MTRES1, MUC13, MYH15, NAT2, NDFIP2, NEBL, NFIA, NNMT, NR2F2, NR3C1, NR5A1, NRDC, NRP1, NRP2, NT5C2, NTF3, OASL, ONECUT1, OTOL1, PARD6B, PARP11, PDE3A, PDE5A, PDK3, PDLIM1, PDX1, PGRMC2, PHF6, PHGDH, PIM1, PKDCC, PLCE1, PMFBP1, PPFIBP2, PPM1H, PPP1R2B, PPP1R2C, PRICKLE2, PRL, PRPF18, PTK2, PTPN13, PYGO1, RAB4A, RAD23B, RAP2A, RAPGEF2, RASL11B, RASSF10, RBP1, RBPMS, RETREG1, RFX3, RNASEH2B, RNF113B, ROBO2, RPS6KA3, RUSC2, SALL4, SCGN, SEC11C, SEMA3C, SEMA6A, SENP6, SEPTIN11, SERINC5, SFRP5, SGCG, SIK1, SKAP2, SLC38A2, SLC45A1, SLC5A9, SLC7A11, SMAD3, SMAD7, SMOC1, SMYD2, SNX11, SOBP, SOX11, SOX2, SOX4, SOX6, SOX9, SPRED1, SPTBN5, STK17A, STT3B, SULF1, SULF2, SUPT4H1, SVIL, SYN3, TACC1, TARBP1, TBL1XR1, TBX2, TCF7L2, TCHP, TGOLN2, THRB, THUMPD3, TLE3, TLR8, TM4SF1, TMEM140, TMEM17, TMEM170B, TMEM51, TNP1, TRIM45, TRIO, TTC6, TUBD1, TXNRD3, TYRP1, TYW5, UBE2Z, UGT2B10, UNC5C, USP25, UTRN, VEGFA, VILL, WASL, WWC2, ZBTB18, ZBTB20, ZFP36L1, ZNF217, ZNF503, ZNF608, ZNF618, ZNF703, ZNF770

Column: NIHMS62644-supplement-Supp_Tables.xlsx-Supplementary_Table_18-Unnamed_6
Caption: within the pancreas, and genomic regions enriched in the enhancer mark H3K4me1 (Fig. 1a, **Supplementary Tables 1,2**)
Genes (258): AASDH, ABCD3, ACTRT3, ADAMTS9, ADSS2, AEBP2, AGT, AKAP7, ALG14, ANKH, ANKRD30A, ANXA4, AOPEP, ARHGAP22, ARHGAP6, ARSJ, ATP23, BAHCC1, BBOX1, BCAS1, BCAS3, BCOR, BMPR1B, C11orf58, C8orf34, CALD1, CAPN12, CAPN8, CARMIL1, CCND2, CDC50A, CDCP1, CDH2, CDK15, CDX2, CIP2A, CITED4, CLDN1, CLDN12, CLDN22, CLDN23, CMTM8, CNKSR2, CNKSR3, CNR2, CNTNAP4, COMMD10, CTBP2, CTDSPL, CTIF, CTNND2, CYB5R2, DACT2, DAOA, DAPK1, DDAH1, DNAJC10, DPP8, DSG3, DYNC2H1, EHBP1, EHD4, ELMO1, ENOX1, ERAP1, EXOC6B, FAM110B, FAT3, FEZ2, FGD2, FGF9, FGGY, FILIP1L, FNIP2, FOXA1, FOXD2, FOXO3, FRAS1, FRMD4A, GABRP, GADL1, GATA6, GFM2, GHSR, GIT2, GJA10, GLIS3, GOLGA7B, GPC3, GPNMB, GTF2E2, GUCY1A2, HECW1, HEG1, HGF, HIKESHI, HMGCS2, HNF1A, HNF1B, HOXA1, HSF2BP, IGFL2, INO80D, IRF2BP2, ITGB1BP1, JADE1, KANK1, KCNA5, KCNMB2, KCTD12, KIAA0513, KIFC3, KIRREL1, KLHL25, KRT18, LAMB4, LARGE1, LDLRAD3, LHFPL4, LMCD1, LMOD2, MAD2L1, MAML3, MAOA, MAP3K1, MAPK10, MBNL2, MEIS1, MON2, MPDZ, MREG, MRPL14, MRPL23, MTPAP, MYO10, NAV2, NCALD, NCR2, NDUFS5, NEDD9, NMNAT3, NOC3L, NOCT, NOL4, NR6A1, NRIP1, NTMT1, OPA1, OSBPL9, PAPSS1, PARN, PAX1, PCNX2, PDE11A, PDGFC, PHLDA1, PLEKHG1, PLEKHM3, PLK2, PLXNA1, PRDM16, PREX1, PRL, PRTG, PSD3, PTF1A, PTPN1, PTPN14, PTTG2, QRSL1, RAD51B, RARB, RBM48, RERE, RGS3, RHOU, RIOK1, RLBP1, RMDN2, RND3, RNF43, RPA3, RTKN2, RXFP2, SCD5, SCFD2, SCML4, SETD3, SGCD, SH3BGRL2, SH3BP4, SHROOM3, SIM1, SKAP1, SKIDA1, SLC22A15, SLC30A10, SLC38A11, SLC38A4, SLC39A11, SLC45A4, SLC8A3, SMAD6, SMUG1, SORBS1, SORCS2, SORL1, SOX11, SPRY2, SPTSSB, SRP68, ST13, STK24, STOML3, STX11, SUCLG2, TEAD1, TEX2, THBS4, THSD7B, TIAM2, TIGIT, TLR7, TM2D1, TMBIM4, TMCO5A, TMEM163, TMEM167A, TMEM184A, TNFRSF19, TNS1, TNS3, TOX3, TPCN2, TRIM3, TTC29, TTC7B, TTLL5, UACA, UGT2A3, UNC13B, UNC13C, USP35, VMP1, VPS13D, VTCN1, VTI1A, YAP1, YIPF5, ZBTB16, ZC3H18, ZFHX3, ZFP36L2, ZFP64, ZFX, ZNF462, ZNF532, ZNRF3

Column: NIHMS62644-supplement-Supp_Tables.xlsx-Supplementary_Table_20-Unnamed_3
Caption: within the pancreas, and genomic regions enriched in the enhancer mark H3K4me1 (Fig. 1a, **Supplementary Tables 1,2**)
Genes (1264): A4GNT, AASDH, AASDHPPT, ABHD17C, ABHD2, ACBD6, ACKR3, ACSL1, ACTBL2, ACTN4, ACTR3, ADAM28, ADAMTS16, ADAMTS6, ADAMTS9, ADCY7, ADGRF5, ADGRG6, ADGRL2, ADSS2, AFAP1, AFAP1L2, AFDN, AGAP1, AGAP3, AGMO, AGRN, AHCYL1, AIPL1, AKAP13, AKR1E2, ALDH1A1, ALDH7A1, ALG8, AMBP, AMOT, AMOTL1, AMOTL2, AMPH, ANKRD30A, ANP32A, ANXA1, ANXA3, AOAH, AOPEP, AP1S3, AP2A2, AP5Z1, APBA1, APBB2, APH1B, APOB, APOBEC4, APOL5, APPL2, ARF6, ARG1, ARHGAP21, ARHGAP24, ARHGAP26, ARHGEF1, ARHGEF16, ARHGEF28, ARID1B, ARID2, ARL14EP, ARL4A, ARL4C, ASAH2, ASH2L, ASXL1, ASXL3, ATAD2B, ATG10, ATP10B, ATP10D, ATP11B, ATP1A1, ATP1B1, ATP2B1, ATP5PB, ATP5PF, ATP7B, ATXN1, ATXN10, AUH, AUTS2, AXIN2, B3GALNT1, B3GALT1, B3GALT5, B3GAT1, B4GALNT2, BAAT, BACE1, BACH1, BACH2, BAHCC1, BANK1, BATF, BBOX1, BBS10, BCAS4, BCHE, BCL10, BCL11A, BCL11B, BCL2L1, BCL6, BCL9, BCLAF1, BCOR, BCR, BEX3, BICC1, BLID, BLTP2, BMAL1, BMP2K, BMP3, BMP8A, BMPR1A, BMPR1B, BOD1, BPNT2, BTBD9, C10orf105, C11orf58, C1QL2, C1QTNF9, C2CD4B, CABYR, CACNB4, CALB1, CAMK1D, CAMK2D, CAMK2N1, CAPN9, CAST, CAV2, CAV3, CBLB, CBR4, CBX4, CBX7, CBY2, CCDC141, CCDC3, CCDC8, CCN1, CCN2, CCN4, CCND1, CCND2, CCNI, CCNJL, CCNL1, CCR4, CCT2, CCZ1B, CD180, CD1D, CD200, CD36, CD3E, CD59, CD5L, CDC37L1, CDC42EP3, CDCA7L, CDH18, CDH2, CDH5, CDH6, CDK14, CDK5RAP3, CDK6, CDT1, CDYL, CELF2, CEMIP, CENPE, CEP135, CERS5, CFAP45, CHD2, CHD6, CHRM2, CHST9, CITED2, CITED4, CLDN10, CLDN16, CLDN22, CLINT1, CLU, CMPK2, CMTM7, CNGB3, CNKSR2, CNN3, CNTN2, CNTN3, CNTN6, CNTNAP2, COL18A1, COL19A1, COL21A1, COL27A1, COL28A1, COL3A1, COMTD1, COPS8, COX4I2, COX7A2, CPA1, CPB1, CPQ, CPSF6, CRBN, CRIM1, CRTC3, CRYBA4, CSE1L, CSMD3, CST3, CTAGE1, CTNNA2, CTSL, CTSO, CUX2, CXCL1, CYLC2, CYP1B1, CYP26B1, CYP3A7, CYP4V2, CYP51A1, CYRIA, DAAM1, DAAM2, DAB2, DAGLA, DAOA, DAP, DBF4B, DCAF12, DCLK2, DDAH1, DDI1, DDR1, DDX52, DEGS2, DHCR24, DHDDS, DHRS3, DIAPH3, DIRAS3, DKK2, DLD, DLGAP2, DLL1, DLX3, DLX4, DMAC2L, DMRT1, DMRTB1, DNAJC15, DNASE1L3, DNASE2B, DNMBP, DOCK10, DPF3, DPY19L3, DSC1, DSCAML1, DSP, DSTN, DTD2, DUSP10, DUSP14, DUSP29, DUSP6, DUSP9, DYNC1I1, DYNLRB2, ECHDC3, EDEM3, EDN1, EDNRA, EDRF1, EEF1B2, EEF1E1, EFEMP1, EFHB, EFNA5, EFNB1, EFNB2, EGFL7, EIF2S3, EIF4B, EIF4G3, EIF5A2, ELF2, ELF5, EMC2, EMID1, EML4, EMP1, EMSY, EMX2, ENOX1, ENPP6, ENTPD3, EPAS1, EPB41L5, EPCAM, EPCIP, EPHA4, EPHA7, ERC1, ERI1, ERMARD, ERN1, ERRFI1, ERVFRD-1, ESM1, ESX1, ETAA1, ETV4, EVX1, EXOC6, EXOC7, EXT1, EYA1, EZR, FAIM, FAM20A, FAM241A, FAM3D, FAM50B, FAM9C, FANCC, FAT3, FAT4, FBXL14, FBXO25, FERMT1, FEZ2, FGF12, FGF3, FGFBP2, FGFBP3, FGFR1, FGFR2, FGGY, FHIT, FHL2, FILIP1L, FKBP4, FLNB, FLRT2, FLRT3, FMN2, FMO2, FN1, FNDC3B, FOSL2, FOXA1, FOXA2, FOXD1, FOXP1, FOXP2, FOXP4, FRAT2, FRG1, FRMD1, FRMD4A, FRMD6, FRZB, FUT8, FZD5, FZD7, FZD8, G6PC1, GAB2, GABRP, GADD45B, GADD45G, GALC, GALNT5, GALNT7, GALR1, GAS1, GASK1B, GATA4, GATA6, GC, GCA, GCLM, GCM1, GCNT4, GCOM1, GHITM, GIT2, GJD4, GLI2, GLOD4, GLRX3, GMCL1, GNAI1, GNAZ, GNE, GNG12, GOLGA7B, GOLIM4, GOT2, GPC4, GPC5, GPC6, GPR12, GPR25, GPR31, GPR45, GPR6, GPR68, GRB14, GRIK2, GRIN2A, GRM8, GRPR, GTF2E2, GTF3A, GTPBP4, GUCY1A1, GUCY1A2, GUCY1B1, H2BC13, HAAO, HABP2, HACE1, HAUS7, HCRTR2, HDAC9, HDHD3, HEG1, HES1, HEXB, HEY1, HHIP, HHIPL1, HIF1A, HIKESHI, HIPK2, HIVEP2, HMGA2, HMGCLL1, HMGCS2, HMOX1, HNMT, HNRNPA3, HNRNPM, HOOK1, HOXA4, HS3ST4, HS6ST1, HSPA4, HSPB1, HSPG2, HSPH1, HTR1A, HTR2A, HYCC1, IBTK, ID2, ID4, IFIT1B, IFT70A, IGF2, IGF2BP1, IGF2BP3, IGFL2, IGFN1, IGLL1, IL15, IL17RB, IL6ST, IMMP2L, IMPG1, INPP4B, INPP5F, INSIG1, INSM1, INSR, INTS14, IPCEF1, IPMK, IRF2BP1, IRF2BP2, IRS1, IRS2, ISL1, ISYNA1, ITGB1, ITGB1BP1, ITGB5, ITM2C, ITPR3, IVNS1ABP, JAG1, JAK1, JARID2, JOSD1, JPH2, JUN, KCMF1, KCNAB1, KCNG1, KCNH7, KCNJ16, KCNJ2, KCNJ3, KCNK1, KCNK16, KCNMB1, KCNMB2, KCNMB4, KCNN2, KCNQ4, KCNQ5, KCNS3, KCNV1, KCTD16, KCTD17, KCTD8, KDM2B, KDM6A, KHDRBS3, KIAA1217, KIF16B, KIF3C, KLF3, KLF4, KLF5, KLF9, KLHL1, KLHL21, KLHL25, KLHL5, KLLN, KRABD4, KRAS, KREMEN1, KRR1, KRT17, KRT23, KRT78, KRTAP5-6, L3MBTL4, LAMA1, LAMB1, LAMB4, LARGE1, LASP1, LBH, LBR, LCA5, LCTL, LGALSL, LGR4, LHFPL2, LHX1, LHX5, LIMCH1, LMCD1, LMO7, LMOD2, LNX1, LOXL2, LPCAT2, LRATD2, LRFN2, LRFN5, LRGUK, LRIG1, LRIG3, LRP11, LRRC3B, LRRC7, LRRFIP1, LRRTM2, LYPD6, LYPLAL1, LYZL1, LYZL2, LYZL6, LZTS1, MACF1, MACROH2A2, MAFK, MAGI1, MAGI2, MALSU1, MAML3, MAOA, MAP1LC3B2, MAP3K1, MAPK10, MAPK8, MARCKS, MASP1, MAST4, MAT2A, MAT2B, MATN2, MBD5, MBL2, MBOAT2, MBP, MBTPS2, MCF2L, MCHR2, MCL1, MCTP2, MDGA2, ME3, MECOM, MED30, MEF2C, MEIS1, MEIS2, METTL24, METTL4, MFNG, MFRP, MFSD6L, MGA, MGAT5, MGST2, MICAL2, MID1, MID1IP1, MKKS, MLN, MLYCD, MMADHC, MN1, MND1, MNX1, MON1B, MORC2, MRPL19, MRPL23, MRPS23, MRTFB, MSANTD4, MTDH, MTHFD1L, MTMR2, MTNR1A, MTNR1B, MTRES1, MUC13, MX2, MYADM, MYC, MYH10, MYH13, MYH15, MYH9, MYLIP, MYO9A, MYOF, NACA2, NACC2, NARS2, NAV2, NCOA3, NDFIP2, NDUFV2, NEBL, NECAB1, NEDD4, NEDD9, NEFM, NEUROD6, NFATC2, NFIA, NFKB2, NFRKB, NFU1, NINJ2, NKAIN3, NKX6-1, NLK, NNMT, NOCT, NOG, NOSTRIN, NPC1, NPS, NPVF, NR2F1, NR2F2, NR5A1, NRBF2, NRDC, NRG1, NRIP1, NRP1, NRP2, NRXN3, NSRP1, NT5C1B, NT5C2, NTF3, NTMT1, NUAK2, NUCB2, NUDT4, NUS1, NXPH1, NXPH2, OARD1, ODC1, OIT3, OLIG3, OMA1, ONECUT1, OR6C4, OR9Q1, OSBPL10, OSBPL8, OSBPL9, OSMR, OSTM1, OTOF, OTOL1, OXA1L, OXGR1, OXR1, P3H2, PADI1, PALMD, PALS1, PANK3, PARD3, PARD3B, PARD6B, PARL, PARP16, PAWR, PBX1, PCDH10, PCDH18, PCDH7, PCGF5, PCNX2, PCSK1, PDE1C, PDE3A, PDE5A, PDE9A, PDGFC, PDHA2, PDHB, PDLIM1, PDZK1IP1, PDZRN3, PELI2, PER1, PEX2, PFKFB3, PGAP1, PGBD5, PGRMC2, PGS1, PHACTR2, PHC2, PHF6, PHGDH, PHLDA3, PHLPP1, PHYHIPL, PIAS1, PIGC, PIK3C2G, PIK3C3, PIK3R1, PIM1, PITX1, PIWIL3, PJA1, PKDCC, PKNOX2, PLAC1, PLAGL1, PLCB4, PLCE1, PLCL1, PLEKHA5, PLEKHA7, PLEKHF2, PLEKHG3, PLPP1, PLPP3, PLS3, PLSCR4, PLXDC2, PLXNB1, PLXNC1, PMFBP1, PNPT1, PODXL, POGK, POLR1E, POLR2C, POMGNT2, POU5F1, POU5F2, PPFIBP2, PPIAL4A, PPM1H, PPP1CB, PPP1R13B, PPP1R2B, PPP1R3B, PPP2R5A, PRAG1, PRB2, PRG3, PRICKLE1, PRICKLE2, PRIM2, PRKAA2, PRKD1, PRKG2, PRL, PRPF18, PRPF40A, PRPH2, PRPS2, PRSS23, PRSS55, PRTG, PRUNE2, PSAPL1, PSD2, PSMB3, PSMD6, PTBP1, PTK2, PTPN13, PTPN14, PTPRN2, PTPRU, PUM3, PYGO1, QRFPR, RAB11FIP4, RAB12, RAB17, RAB27B, RAB38, RAB3C, RAB4A, RAD23B, RAD51B, RAI1, RALY, RANBP3, RAP2A, RAPGEF2, RARB, RARS1, RASD1, RASGRP3, RASL11B, RASSF10, RAVER2, RBBP8, RBFOX2, RBMS3, RBP1, RBPMS, RCN1, RERE, RETREG1, REV3L, RFC3, RFPL4B, RFX3, RGCC, RGPD5, RGR, RGS1, RGS10, RHPN2, RIMS1, RIN2, RIT2, RLBP1, RMDN2, RMI2, RNASE1, RNASE12, RNASEH2B, RND3, RNF113B, RNF152, RNF19A, RNFT2, ROBO2, RPLP1, RPS21, RPS6KA3, RRAGA, RRP8, RSBN1L, RTL8C, RTN4, RUFY4, RUNX1, RXFP2, RYK, S100PBP, SAE1, SALL2, SALL4, SAMD4A, SAP30L, SATB2, SAYSD1, SCAF11, SCAND3, SCCPDH, SCGN, SCN1A, SCP2D1, SCTR, SDC4, SDK2, SDR42E1, SEC11C, SEC14L1, SEMA3A, SEMA3C, SEMA3E, SEPTIN11, SEPTIN9, SERINC5, SERPINA1, SERPINA5, SERPINB1, SERPINB3, SERPINF1, SERPINI1, SESN1, SETBP1, SETD7, SETX, SEZ6L, SGCG, SGK1, SH3BGRL2, SH3BP5, SH3D19, SH3TC2, SHB, SHH, SHISA2, SIK1, SIPA1L3, SKA1, SKAP1, SKAP2, SKIDA1, SLC11A1, SLC14A2, SLC16A12, SLC16A7, SLC17A3, SLC1A4, SLC1A7, SLC20A2, SLC22A2, SLC22A23, SLC24A2, SLC25A21, SLC25A51, SLC26A8, SLC2A2, SLC30A10, SLC38A2, SLC44A5, SLC45A1, SLC5A3, SLC5A9, SLC6A4, SLC6A6, SLC7A11, SLC7A5, SLIT2, SLITRK2, SMAD3, SMAD7, SMARCA1, SMC3, SMOC1, SMPD1, SMUG1, SMYD2, SMYD3, SNRNP48, SNTB1, SNX11, SNX19, SNX2, SNX9, SOBP, SOD3, SOX11, SOX4, SOX5, SOX6, SOX9, SP3, SPAG16, SPINK1, SPOCK2, SPOPL, SPPL3, SPRED1, SPRY1, SPRY2, SPTAN1, SPTBN5, SRF, SRGAP3, SRSF10, SRSF5, SSTR4, ST6GALNAC2, ST6GALNAC6, ST7, ST8SIA2, STAB1, STAT1, STK17A, STON1-GTF2A1L, STON2, STRN, STT3B, STX10, STX17, STX8, SULF2, SULT1C4, SUPT3H, SUPT4H1, SUSD4, SVIL, SVOPL, SWAP70, SYDE2, SYN3, SYNJ2, SYNPO, SYPL1, TAB2, TACC1, TAFA2, TAMALIN, TANC2, TANGO6, TARBP1, TAX1BP1, TBC1D5, TBL1XR1, TBX2, TBX3, TCAIM, TCF21, TCF4, TCF7L2, TCIM, TDRD3, TDRP, TECR, TEF, TEKT3, TENM4, TESC, TESK1, TFB1M, TFDP3, TFEC, TGFB3, TGFBR2, TGIF1, TGOLN2, THBS1, THBS2, THBS4, THEMIS, THRB, THUMPD2, THUMPD3, TIGAR, TIGD2, TIMD4, TJP1, TLCD4, TLE1, TLE3, TLR3, TLR4, TLR8, TM4SF18, TM4SF4, TM9SF3, TMCO5A, TMEM135, TMEM140, TMEM14A, TMEM167A, TMEM17, TMEM170B, TMEM178A, TMEM181, TMEM184A, TMEM184C, TMEM196, TMEM236, TMEM242, TMEM255B, TMEM26, TMEM260, TMEM263, TMEM45B, TMEM47, TMEM51, TMEM65, TMEM87B, TMEM88, TMEM92, TMPRSS2, TNFAIP3, TNIK, TNKS, TNNI3K, TNP1, TNS3, TOMM70, TOX3, TP63, TPM1, TREH, TRH, TRIM13, TRIM32, TRIM45, TRIM61, TRIML1, TRIO, TRIT1, TRMT9B, TRMU, TRNP1, TRPC4AP, TRPM3, TSC22D2, TSEN15, TTC22, TTC7B, TTC8, TTI1, TTLL2, TTLL5, TTLL7, TTR, TUBD1, TUT7, TXNRD3, TYRP1, TYW1, UBE2E3, UBE3A, UBL3, UCK1, UCP1, UFL1, UGT2A3, UGT2B10, UGT2B7, ULBP3, UMPS, UNC13C, UNC5C, UNC5D, UPK3A, UQCR10, UQCRFS1, USH2A, USP1, USP24, USP25, UTP18, UTRN, UXS1, VASH1, VEGFA, VGLL4, VILL, VMP1, VPS13D, VPS33A, VRK1, WASL, WDSUB1, WIF1, WNK1, WNT16, WNT4, WWC2, WWOX, XKR5, XPOT, XYLT1, YARS2, ZBTB18, ZBTB20, ZBTB7C, ZC3H18, ZFHX3, ZFHX4, ZFP36L1, ZFP36L2, ZFPM2, ZFX, ZHX2, ZKSCAN1, ZMAT4, ZMIZ1, ZNF217, ZNF367, ZNF462, ZNF503, ZNF521, ZNF579, ZNF608, ZNF618, ZNF648, ZNF664, ZNF703, ZNF704, ZNF706, ZNF747, ZNF750, ZNF770, ZNF778, ZNRF4, ZPLD1, ZPR1
